Paper: PMC10982873
Gene lists read by software from the paper's tables and supplementary files (Rummagene). Names were converted to human gene symbols, whatever the organism studied; row order is not kept.

Column: main.nxml-Table_1-Mediator
Genes (17): ATP8A2, AZGP1, CD274, CD276, FGF21, GDF11, GDF15, IL18, IL27, IL6, LEP, LIF, MSTN, OSM, TNFSF12, TSC22D4, VSIG4
